Paper: PMC9631701 (part 1 of 2)
Source: Rummagene, which extracts columns of genes from supplementary tables. Genes are given as human symbols even where the study used another organism, and not in the table's order.

Column: advancesADV2021006654-suppl7.xlsx-Blad1-Table_S7_Cancer_susceptibility_genes
Caption: Click here for additional data file
Genes (11): BAP1, ATM, BRCA1, BMPR1A, AXIN2, ALK, BLM, APC, BARD1, AIP, ATR

Column: advancesADV2021006654-suppl7.xlsx-Blad1-Unnamed_1
Caption: Click here for additional data file
Genes (11): CTNNA1, CDK12, CDH1, CDC73, CDK4, BRIP1, DICER1, CDKN2A, CHEK2, BRCA2, CDKN1B

Column: advancesADV2021006654-suppl7.xlsx-Blad1-Unnamed_2
Caption: Click here for additional data file
Genes (11): FANCA, GALNT12, FH, EXT2, EXT1, EPCAM, ABRAXAS1, FANCC, EPAS1, FLCN, FANCG

Column: advancesADV2021006654-suppl7.xlsx-Blad1-Unnamed_3
Caption: Click here for additional data file
Genes (11): HOXB13, MRE11, MSH2, GEN1, MEN1, MLH3, MDH2, MAX, GREM1, MLH1, MET

Column: advancesADV2021006654-suppl7.xlsx-Blad1-Unnamed_4
Caption: Click here for additional data file
Genes (11): NTHL1, PALB2, NF2, NBN, MSH6, MUTYH, POLD1, MSH3, POLE, NF1, PMS2

Column: advancesADV2021006654-suppl7.xlsx-Blad1-Unnamed_5
Caption: Click here for additional data file
Genes (11): RECQL4, PRSS1, PRKAR1A, RB1, PTCH1, RET, RAD51D, RAD50, PTEN, RAD51C, RHBDF2

Column: advancesADV2021006654-suppl7.xlsx-Blad1-Unnamed_6
Caption: Click here for additional data file
Genes (11): SDHB, SMARCA4, SLX4, RPS20, SDHC, SDHAF2, SDHD, SDHA, RINT1, SMAD4, RNF43

Column: advancesADV2021006654-suppl7.xlsx-Blad1-Unnamed_7
Caption: Click here for additional data file
Genes (11): SPINK1, VHL, TERT, TMEM127, TSC1, TSC2, SUFU, SMARCB1, XRCC2, TP53, STK11

Column: advancesADV2021006654-suppl7.xlsx-Sheet1-AIP
Caption: Click here for additional data file
Genes (10): BARD1, ATM, ALK, BMPR1A, BRCA1, AXIN2, BAP1, APC, ATR, BLM

Column: advancesADV2021006654-suppl7.xlsx-Sheet1-BRCA2
Caption: Click here for additional data file
Genes (10): CDK4, CTNNA1, CDK12, BRIP1, CDC73, CDKN1B, CDKN2A, DICER1, CDH1, CHEK2

Column: advancesADV2021006654-suppl7.xlsx-Sheet1-EPAS1
Caption: Click here for additional data file
Genes (10): GALNT12, ABRAXAS1, FH, FLCN, EXT2, FANCG, EPCAM, FANCA, FANCC, EXT1

Column: advancesADV2021006654-suppl7.xlsx-Sheet1-GEN1
Caption: Click here for additional data file
Genes (10): MRE11, MAX, MLH3, MLH1, MDH2, MET, GREM1, MSH2, HOXB13, MEN1

Column: advancesADV2021006654-suppl7.xlsx-Sheet1-MSH3
Caption: Click here for additional data file
Genes (10): POLE, PALB2, NF2, NF1, MSH6, MUTYH, NBN, POLD1, NTHL1, PMS2

Column: advancesADV2021006654-suppl7.xlsx-Sheet1-PRKAR1A
Caption: Click here for additional data file
Genes (10): RECQL4, PTCH1, RHBDF2, RAD51D, RAD50, RET, RB1, PTEN, RAD51C, PRSS1

Column: advancesADV2021006654-suppl7.xlsx-Sheet1-RINT1
Caption: Click here for additional data file
Genes (10): SLX4, SMARCA4, SMAD4, SDHD, RPS20, SDHC, SDHAF2, SDHB, SDHA, RNF43

Column: advancesADV2021006654-suppl7.xlsx-Sheet1-SMARCB1
Caption: Click here for additional data file
Genes (10): TERT, SPINK1, SUFU, TSC1, STK11, TMEM127, XRCC2, TP53, TSC2, VHL

Column: advancesADV2021006654-suppl6.xlsx-Blad1-Table_S6_Genes_used_for_targeted_sequencing
Caption: Click here for additional data file
Genes (103): AKT2, BRCA2, BIRC5, AFF1, ALDH1A1, ARFRP1, AKT3, B2M, AXIN2, BAP1, BRIP1, BLM, BCL11A, ADAMTS20, ATRX, CBFB, ADORA2A, BCL2, BRCA1, CD33, ADH1A, AFF3, ABCG2, AXL, BCL3, BTG1, BCR, AMER1, LRMDA, BCL2L2, APC, ARAF, BMPR1A, AKAP9, ARID1A, BLNK, CAT, BCOR, ASXL1, BCORL1, CCND2, BIRC3, ABCC2, AR, KNL1, BAG1, B4GALT3, AURKA, ABCC4, ABCC6, ARHGAP35, CCR4, EMSY, ARID2, CBR1, ATR, BUB1B, BCL11B, CCND1, CCND3, ABCB1, AURKB, ARID5B, ALDH3A1, ABCC1, ACVR1B, AKT1, ACVR2A, ATF1, CD44, AURKC, ABL1, CD58, BRD2, CBL, ATIC, ABL2, CCNA2, ADGRB3, ABCC3, BCL9, ANKRD11, BTK, BARD1, ARNT, ALK, CBR3, BTG2, BCL10, AJUBA, BRAF, CCNE1, BCL6, ATM, BCL2L1, BIRC2, CD52, CARD11, BRD3, CD22, ALDH2, CCNB1, ATP7A

Column: advancesADV2021006654-suppl6.xlsx-Blad1-Unnamed_1
Caption: Click here for additional data file
Genes (102): CDH1, EML4, CYP2A6, CDKN2A, DST, DICER1, DNMT3A, CRTC1, CDC73, CEBPA, CENPF, DAXX, CDKN2B, CYP21A2, CMPK1, CYP1A1, CDK4, EP400, CYP1A2, CD70, CDK2AP1, DDB2, CYP2D6, EP300, CYP2C8, CD80, CHST3, CRKL, CIC, CDK8, CTNNB1, CTLA4, CKS1B, CDK6, EGFR, EGR3, CHEK1, CDK12, CYP1B1, CYP2J2, CYP3A7, CHEK2, CYP2B6, CYP2C19, CSF1R, CYP2F1, CREB1, CES2, CDH11, ELF3, CDK2, CYP2W1, CD79B, CTCF, CYP2A13, DPYD, DOT1L, CYP3A5, CYLD, DHFR, CYP26A1, DTX1, DDR2, DUSP6, DEK, CYP3A4, CD79A, CRLF2, CHD3, CYP3A43, CYP2C9, EGF, EBF1, CEACAM5, CDA, CYBA, COL1A1, DCC, CDH2, CYP4A11, DDIT3, CYP2S1, CDKN2C, EIF4A2, CIITA, CDH20, CTNNA1, CRBN, CDKN1B, CYP4B1, COMT, CDH5, CYP4A22, CYP19A1, DDR1, CREBBP, CDC6, CDKN1A, CYP4F2, CYP2E1, CSMD3, CYP2R1

Column: advancesADV2021006654-suppl6.xlsx-Blad1-Unnamed_2
Caption: Click here for additional data file
Genes (102): EPHB6, FOXO3, FLT3, FOXA1, GSK3B, ERBB2, EPCAM, ETV6, G6PD, GNAQ, ADGRA2, EPHA5, FANCF, FCER2, GRIN2A, GUCY1A2, FZR1, GSTM1, FAS, GATA3, FGF19, FPGS, FOXL2, ESR2, EPPK1, FOXO1, GATA2, GSTM3, ETV1, ESD, FGFR1, ERCC4, ERG, FBXW7, GID4, EPHA3, HCAR1, EXT1, FGF4, FOS, EZH2, HERPUD1, ERBB4, TENT5C, EPHB1, FN1, ETV4, FCGR3A, HIF1A, FANCG, ERCC1, FGF10, FANCA, FUT3, GGH, FLCN, ERCC3, GNA13, ESR1, FANCE, ESRP1, H3-5, FLT1, GSTP1, ETS1, FANCD2, FOXA2, GRM8, FLT4, EXT2, ERCC5, GNRHR, HGF, FEN1, FGFR2, EPHB4, ETV5, GNA11, EPHA7, GNAS, FLI1, EPHX1, EWSR1, ERBB3, FOXP4, FGF23, FOXM1, GATA1, FGFR4, FGF14, ERCC2, FGFR3, ERCC6, FANCL, FOXP1, FGF6, FANCC, GDNF, GSTA1, FOLR1, FH, FGF3

Column: advancesADV2021006654-suppl6.xlsx-Blad1-Unnamed_3
Caption: Click here for additional data file
Genes (99): LCK, ITGB2, HRAS, LIFR, MAF, IL7R, MAGEA3, MAGI1, KLF6, JAK3, MAD2L1, H2BC5, KDR, LAMP1, IKBKE, KAT6B, KRAS, LYN, IRS2, MEN1, MDM4, KLC3, KDM6A, IL21R, ITGA9, KMT2A, HOOK3, HLF, MAFB, HNF1A, LHCGR, IL11, MAP3K1, KDM5A, H1-4, MLH1, MALT1, KEAP1, MAP2K4, IDH1, MECOM, KIT, MITF, LRRK2, MAPK1, MLLT3, MET, MBD1, MEF2B, INHBA, KAT6A, KMT2C, JUN, H1-2, MAP2K2, MARK1, MCL1, ITPA, LPP, ID3, HSP90AA1, KLHL6, MAP3K7, IGF2R, ITGB3, MLH3, ING4, IL2, MARK4, IKZF1, KDM5C, MGMT, IKBKB, LTK, MAPK3, ITGA10, MAGEA1, CILK1, IL6ST, MAML2, IRF4, MAPK14, LRP2, ADGRL3, MCM2, LRP1B, MAPK8, JAK1, MLLT10, JAK2, MAP2K1, LTF, MAPK8IP1, IDH2, HSP90AB1, IGF2, MDM2, MED12, IGF1R

Column: advancesADV2021006654-suppl6.xlsx-Blad1-Unnamed_4
Caption: Click here for additional data file
Genes (103): NCOA1, PHF6, MYD88, PBX1, MYH11, PIK3CB, NFE2L3, MYCN, PLAG1, NUP214, NRP2, NFKB2, MTRR, MUTYH, NF1, PDE4DIP, NTRK3, PMS1, MMP2, NFKB1, NALCN, PKHD1, PHOX2B, PDGFB, NAV3, PBRM1, PAX5, PIK3CG, PRDM1, PPARD, PPP2R1A, PIK3CD, PLEKHG5, MSH6, NKX2-1, POU5F1, MSH3, PPARG, MYCL, NUP98, PARP1, MYH9, MTR, NPM1, NOS3, MTOR, PALB2, PAK3, NDRG1, NBN, PDGFRA, PGAP3, PAX7, PAX8, PDK1, NSD1, NUP93, PIK3C2B, POR, MSH2, NIN, MN1, POLQ, PLCG1, NAT2, PML, PAX3, NRAS, NCF4, PIK3CA, NTRK2, NFKBIA, POT1, NOTCH1, MS4A1, NTRK1, MTHFR, PDGFRB, NF2, MYB, PGR, MYC, NCOR1, NCOA2, NLRP1, PIK3R2, NOTCH2, MPL, NME1, NOTCH4, PCBP1, PIK3R1, MUC1, NUMA1, NFE2L2, PIM1, PMS2, PER1, NQO1, MSH4, NCOA4, MSH5, MRE11

Column: advancesADV2021006654-suppl6.xlsx-Blad1-Unnamed_5
Caption: Click here for additional data file
Genes (103): SLIT1, SOCS1, PSMB5, SMAD2, RPS6KA2, SOX10, PTDSS2, RPTOR, SH3BGR, RAD50, PRKDC, PRKAA2, SP1, RRM2, SLC22A12, SAMD9, PRKAB2, SMC1A, RHOH, RND3, SDHB, SMARCA4, SBDS, ST8SIA1, PRKAA1, SRC, SMO, RET, PTDSS1, PSIP1, SEPTIN9, STAG2, SLCO1B1, SSX1, RHEB, RECQL4, SDHC, PRKAG3, SLC22A16, RPL5, RNF213, RARA, SLC29A1, SDHD, RPL22, SOX11, SIN3A, PRKAG1, RAC2, RNF43, RUNX1T1, SLAMF7, SOX17, SLC10A2, RALGDS, RNASEL, RAF1, PRX, SLC28A3, SOD2, SETBP1, SLC45A3, RAD21, RNF2, RB1, PTEN, SLC22A2, ROS1, PRDX4, PTGIS, PTPRT, PTGS2, SETD4, SLC19A1, SPECC1L, REL, SPOP, SMUG1, SLC22A1, PTPN11, PRKAB1, SMARCB1, SOX9, RFC1, PTPRD, SETD2, SDHA, SH2D1A, RUNX1, SOX2, SPEN, RRM1, SGK1, PTCH2, PRKAG2, SMAD4, ST3GAL5, SPG7, PRKAR1A, PTCH1, SF3B1, SMC3, RICTOR

Column: advancesADV2021006654-suppl6.xlsx-Blad1-Unnamed_6
Caption: Click here for additional data file
Genes (97): ZNF217, TCF7L1, NSD2, TNFRSF8, UBR5, TLR4, STMN1, TAF1L, TTF1, TNFRSF14, CCN6, VEGFB, VHL, SYNE1, SULT2B1, ZNF703, TPR, TCF3, TSC2, TCF7L2, TNFAIP3, STK11, TAF1, TBX22, YES1, TIMP3, TMPRSS2, TCL1A, STAT4, UGT1A4, YAP1, U2AF1, TGFB2, TGFB1, TUBB3, SYK, ZNF521, TNK2, WAS, UGT1A9, TRRAP, UGT1A6, XRCC2, TPMT, UPB1, SULT1C4, UGT2B7, SULT1A1, TBXAS1, THBS1, TFE3, TRIP11, TNFSF13B, TACR1, TCF12, TET1, TAL1, WRN, TRIM33, XPA, TGM7, STAT3, WNT3A, TSHR, TMPO, SUFU, TBP, USP9X, TNFSF11, TBL1XR1, TET2, UGT2B15, VEZF1, XRCC3, ZNF384, WT1, TOP2A, TMSB4X, TSHZ3, TLX1, UGT1A1, STK36, XPC, XRCC4, XPO1, XRCC1, TSHZ2, TBX3, TYMS, VEGFC, VEGFA, TOP1, TSC1, TP53, TGFBR2, TERT, TRIM24

Column: advancesADV2021006654-suppl8.xlsx-Sheet2-Unnamed_2
Caption: Click here for additional data file
Genes (43): NBN, PSEN1, ALK, BCL11B, MET, AICDA, STXBP2, GEN1, POLR3F, RTEL1, BLM, SAMD9, PTEN, CFHR5, CD70, FH, PIK3CD, SAMD9L, CARD11, POLR3C, ATR, BACH2, FAS, FANCC, MSH3, RAD50, PMS2, CFHR4, OAS1, TSC2, NFKB1, BRCA2, NOD2, G6PD, CFH, CARD14, NFE2L2, TCF3, TNFRSF13B, TICAM1, RNF43, APC, CHEK2

Column: advancesADV2021006654-suppl4.xlsx-PL1-Gene_refGene
Caption: Click here for additional data file
Genes (238): NUMA1, CAP2, PTPRR, PLXNA2, SULT2B1, PBXIP1, PINX1, PTPRH, TRPM5, TSEN54, ADAMTS5, ANKRD17, INSIG2, CCDC60, PLEKHA1, RBBP8, RNF213, NAT10, WAPL, TRAF7, ADGRV1, EXOC6, DAGLB, CNTNAP1, DOCK2, SYNE2, ENPP2, MTREX, LRRC32, TREML2, SLC35D4, TG, METTL25B, POLR1B, NUTM1, LRRC8E, ZNF469, CHRD, GALNT7, TBX1, PPP1R16A, ACHE, RNF111, VASN, HDAC5, ERMAP, NSD2, NRG1, RLIM, MYH11, DTD2, MAGEC1, SLTM, KLHL38, HSD17B14, NDUFS3, ROR1, MARCHF7, CSMD3, THADA, MPPED1, PXYLP1, LILRA2, TMPRSS7, GPR50, ZNF23, MYH1, SLC12A3, KPNA4, SLC2A10, IK, NISCH, HECW2, ZNF585A, ATF7, MYCBPAP, KCNC4, PTH1R, INO80D, FAS, SARDH, SHANK2, FNDC1, THSD7B, STX10, SVEP1, BLTP3B, COL6A2, NHSL3, BMPR1B, FGFR1, INTS9, NLRP4, MUC17, KIAA0408, MVP, TRPC5OS, FCGRT, ZNF714, CYFIP2, NDUFAF5, ATP6V0A4, RPS6KA3, CDH23, DRD2, SEBOX, SGO1, DENND2A, TRABD2A, ASXL2, AP1M1, PRDM16, NAALAD2, TMEM254, RTN3, MRPS10, CAPN15, CD2AP, KRT77, ENOSF1, TENM1, CPEB4, TMEM143, WDR97, DEAF1, DCAKD, CTSA, SLC38A9, DNAJC5B, MEST, FCRL5, TROAP, NAA25, KYAT1, UMODL1, MCM6, PEG3, ABAT, SUOX, CFAP61, SPTA1, SLC27A5, BSPH1, PPP2R2C, KCNAB2, ZNF234, NEDD4, RFLNA, COL21A1, ZNF112, NUDT17, SVIL, PLAG1, PALB2, ALG13, TRIM45, CCNB1, CDA, WDR33, ADCY8, OR13J1, TSPAN33, SLC26A9, TSC22D1, WSCD1, MYO7B, CROT, RNF40, SEC24D, CD5, PLD1, SYNE4, ZNF34, ARL14, KCNV1, ACAD10, PLEKHM3, SSH1, LZTR1, SPOCK1, CLMN, PDGFRB, MCTP1, NUP62, DRC8, LIPG, TSHZ3, EPHB6, FAT4, SMARCE1, FMN2, PHF21A, SMG5, CARMIL1, AMER2, COL7A1, COL2A1, CPEB2, CSN1S1, XYLT1, OBSCN, CDHR2, NUDT19, PDLIM3, GLRA1, ITLN1, RNF20, FER, PRRC2C, PIK3R4, ZNF227, CORO2B, OR2B6, KIF1C, PIK3C2B, GPRIN3, FAT1, CSMD1, ATP10A, ELMOD1, CLCN6, FRMPD3, C1orf167, HSPG2, HIVEP3, SMTNL1, OSBPL6, YLPM1, COL16A1, GPD1L, PKD1L1, PGM2, TRIM2, ZMYM1, RCC1L, PODXL, TIE1, MTUS1

Column: advancesADV2021006654-suppl4.xlsx-PL2-Gene_refGene
Caption: Click here for additional data file
Genes (142): PTPRA, MRI1, MSH3, SYTL2, ATAD5, RRAGC, PPP1R12A, TRIM46, NWD1, MUC5B, ITGA2, PDZD2, TRPC4, CNTN4, NDUFAF1, KLF6, H1-4, BCL6, CCND3, NIN, SH3BGRL3, LMOD2, OSMR, CNBD1, USP9X, MORC3, SGSM2, PARP9, PAPPA2, COQ10B, NECAP1, SLCO1C1, MME, MMAA, CNGA1, KLHL4, FLRT3, ACHE, ZNF563, SPAG17, ACTB, MYSM1, C12orf56, SORL1, TMEM132C, CENPF, HGF, TSSK1B, PDE8A, FAM181B, LOX, PDK3, RTTN, DPYSL2, IRF2, CSF3R, CYBB, OTOG, USP24, SOST, MUC17, NCBP2, TRPC1, PTPRZ1, NUMA1, EEA1, QSOX1, POLK, MBD5, TRPC3, CA10, PTPRT, PALM3, ZBTB7B, THYN1, TLE4, DHX8, LIPH, TRPC7, GRM1, DAPK1, RNF40, RASSF8, DENND2D, CNGA3, SI, GARIN3, TEX13C, EPHA4, TTN, DYNC2H1, VMP1, EPB41, ADAM18, CLMN, ANK3, TEFM, COX7B2, CNTN1, AP1G1, CERS6, NAV2, SLITRK1, OR4F6, ERBB2, SMPD3, SETD2, YES1, MEGF8, USP28, PCDH18, ICE1, CD70, BAZ2B, RASA1, CDKN2AIP, INVS, OR8J3, KMT2C, GBP5, MSH6, TNIP1, LAMA1, ABCA3, ZNF700, SYT10, ANO3, OBSCN, CD22, MAGEC1, H2AC8, SLC38A11, SYNE1, ATP5ME, ZNF354A, DMGDH, ITGB3, IRX2, AQP5, WDR87, CDH19, PHIP

Column: advancesADV2021006654-suppl4.xlsx-PL3-Gene_refGene
Caption: Click here for additional data file
Genes (60): SFI1, PLEKHG3, TMEM47, OXGR1, UGT2B4, NRAS, TULP1, ROBO1, IFITM2, STX16, PODN, SELPLG, AKAP1, CHSY3, MAMDC2, PLCH1, FAM181B, CCT5, ATP8A2, ALMS1, H2AC6, XDH, SLC25A16, KRTAP9-1, SCN3A, ZNF729, P2RY1, SP4, CBX4, VWF, INTU, ZNF622, RHOU, PCLO, CDH10, SPATC1L, FMN2, CAPN7, TMX1, EPHX2, GOLGA1, TG, GRIK2, PCGF6, MPDZ, TET2, OR13C4, CYP11A1, ZNF431, ANKS1B, NNMT, ITGA2B, NRXN3, TGIF1, UGDH, YME1L1, GSG1, B2M, ARHGAP21, NIBAN3

Column: advancesADV2021006654-suppl4.xlsx-PL4-Gene_refGene
Caption: Click here for additional data file
Genes (872): UNK, CIT, WDR73, XRCC5, NAAA, MAGEA11, SH2D1A, PNPLA2, METTL16, SYN3, LRTM3, SPIN2A, ENPP2, COL3A1, GPR183, ITGAX, PACSIN3, ZNF850, EPB41L2, HIPK2, NELL1, UBE2T, SNTG2, MYD88, HECTD1, UNC80, DYNC1H1, RRP1, FAM177A1, COL12A1, KISS1R, USP49, C2orf69, PARP3, NID1, TSC2, RBM22, TMEM176A, RANBP17, FRS3, UTP14A, DDX17, LIMK2, KMT2D, CHTF18, VGF, ICAM1, ATG3, ACVR1C, CYP4F3, POLE, MYCBP2, OTUD7B, PRDM2, ACACA, ACOT11, CR1, INTS1, ZFP42, GINM1, HMGCLL1, ELOVL1, CYP51A1, IBA57, NRBP2, ZNF354B, SPEN, PRRC2C, HDAC3, CFAP77, COL22A1, MTCL3, TREM2, SEMA4D, GAB1, ZNF527, AGPAT3, NUSAP1, HELB, EPSTI1, CA14, VIRMA, TMEM132C, ZZZ3, COLQ, THNSL2, ATG13, RANBP3L, LRRC8A, MAP3K13, ZNF703, TMCC2, ITPR3, HSD11B1L, IL4I1, FBN3, FGD5, RASGRF2, LMAN1, CFAP91, TDRD1, MMS19, CUBN, CCDC85C, RECQL, CSMD1, CCL28, CBX8, P2RX2, LHX1, SZT2, KRTCAP3, KRT26, CENPU, FITM1, CCSER1, TNS1, ZNF763, ACAN, NUP62, TSKS, COG7, EXOSC4, RRS1, MCOLN2, STK36, MYPN, HRAS, POLR1A, TRIM17, ZNF48, IL27RA, ZNF551, UGGT2, TTC28, PPIL2, RTN4R, WIPF1, THBS3, TSPAN1, SIPA1, PPP2R1B, OSMR, NELFB, SLCO5A1, PYHIN1, FBN1, CDHR1, KLHDC4, CARMIL2, FRY, SPRED3, CCDC142, FKBP8, IGSF3, RNF213, ANKRD31, PIK3CD, UTP20, MAP4K5, SWAP70, PCDH10, OR5M9, ABCA7, GALR3, WDR81, PMS1, CREB3L2, ZSCAN32, CALCA, CYB5B, DOP1A, THUMPD3, TNPO2, ZFYVE26, KCNE4, ESRP1, CEP131, F5, RBM25, IL17RA, ZNF544, CHGA, CFAP52, PCDH7, PAPOLG, NPAS3, MOCS1, LRIG2, CLSPN, QSOX1, TIMM50, BBS2, MAP1B, SMC1A, MAP4K3, CLDN7, F7, LRFN5, EPC1, POLR3K, CDC45, MAFG, SLC2A6, DSCAM, YLPM1, ZC3H12D, CFAP47, SMC6, LRRC26, OR52K1, CRTC3, SIM1, RFX1, PRDM9, CPNE4, IGDCC3, CALML3, ZNF568, ADIPOR2, HDAC4, MUS81, NCAPD3, MKI67, ARHGEF12, CBLB, TRIP12, C2orf72, STEAP1B, OAS2, NCOR1, COA7, ABLIM1, SIRT6, AKAP12, ZNF629, LRRFIP2, ABCC12, NRXN2, DNAI2, CDK5R2, KRT73, ANAPC1, DNAJC4, LAMA5, ZNF462, DBR1, PAQR4, NAPRT, NEURL4, AMN, DNAH2, FAAP20, POLR2A, FBXL19, HMCN1, ABCF2, C6orf89, COBLL1, PREPL, PWWP2B, PRKCA, CCDC178, POLM, CSRNP2, RBM15, MKNK1, FHAD1, TMEM59L, RLF, CSRNP1, ATG9A, NLRP1, DNAH17, TRAK2, PIK3IP1, EYS, ASPSCR1, FMN1, D2HGDH, ZNF783, CDH3, RGMB, CCDC80, C2orf42, KLHL25, UQCRC1, PHETA2, IMMP1L, CATSPERT, ADRA1A, ASL, FOXO6, TFR2, PDP1, CENPC, VAT1L, PDE8A, DHX35, DMAP1, BICRAL, ARHGEF7, FGFR1, PIGU, SLC12A9, LDB1, GEN1, CDHR3, USP14, HERC2, APC2, IVNS1ABP, ZNF536, ARSI, DDA1, PCDH15, TGFBRAP1, MAN2B1, DDX53, ADCY6, SCP2, SRC, VSIG8, ZNF750, ANKRD35, OVOL2, PSTPIP1, SOX1, MLXIP, PLRG1, ATP2C2, TEDC2, MCU, PBK, ODF1, PRR12, YIPF1, MAMDC4, MAP1S, FN1, KLHL13, ABCG1, CACNA1H, DNAH9, WASL, HOXA6, HIF1A, ESYT1, EPN1, ZSCAN16, NHS, ABCC1, LIMCH1, HELT, EEF1A2, ARSK, CACNA1A, TTLL10, CDH19, APOB, PLD5, KLHDC7B, ZNF414, PNKP, LINGO3, GNA12, AVL9, BLTP2, CNOT10, MAPK8IP3, OPLAH, CR2, SUCO, PCDHA1, SHCBP1, CUL9, MIF4GD, KCNK4, SBK1, KRT23, SPTLC3, PMPCA, CACNB3, YJU2, MMP16, SEC13, FAS, SLC4A1, CDC50A, PTPRA, FBH1, PRMT2, RHOBTB3, CPA1, FIBIN, EIF5A, GFOD1, LMOD2, GON4L, DDX54, PLCH1, PPP1R37, GMDS, CAMK2G, CCDC120, PXYLP1, CORO6, IP6K2, PROZ, SKP1, WNT5B, VWA3A, PARD3B, NXF1, GPRC5A, ABCA3, PLAGL1, SUGP2, MTM1, DOCK4, INHBC, KHDRBS1, SLA2, SORBS2, PCDHA5, IRF2BPL, MCOLN1, BEST4, IKZF1, PRKCZ, TEKTL1, BSN, PRDM8, BPTF, NLRP8, OR1L3, HJURP, IPO7, SARM1, SND1, OBSCN, SPOCK1, ACIN1, PLAT, IL34, PCDHGC5, CCT2, CCDC81, ZC3H18, HSPA13, ARSF, ZGRF1, RAD17, DOT1L, SMAD3, SEMA4A, VWDE, CELF1, ADGRB3, KRT86, SNX4, TRIM16, TM9SF1, TSPEAR, PEAR1, COPS3, PTPRB, RHBDF2, RASGRF1, LYST, CNNM4, CCDC34, PRKG1, ADGRF5, DPF2, ITGB1BP1, NPFF, MUC16, NOP9, ABCB9, LRRC19, TP53I13, LTB4R, FUBP3, HNRNPUL2, SLC45A4, IPO5, ZNF10, LRIG1, LZTS2, POU2AF1, OR4D6, VCP, TRERF1, ECPAS, LRGUK, LRRC42, BPIFB2, SDF4, CCDC24, PPL, MAK, TRPM8, KRTAP1-5, DNMBP, LIPG, CENPE, CEP76, UTP6, OR6X1, CLEC16A, IVD, PITPNA, SYNE2, ZNF540, KIF15, MAPRE3, ERO1B, SUPT6H, TFCP2L1, GALR1, ARHGEF15, YEATS2, PCDHA6, ENOX2, SPMAP2, SPEF2, EDA, ACD, CD22, PIGK, NDUFA13, CYSTM1, DIP2A, PTPRT, CPD, HUWE1, TRIP11, STBD1, DRAP1, PRPF8, ZNF337, DNAAF3, OBI1, KIF26B, CNTN4, LRP1B, LRRC3B, AUP1, POMGNT1, HDLBP, PRSS22, MYC, CLSTN2, FAT4, RARG, ACAP1, RRM2, KCNJ4, TAC1, GATAD2A, FAM187B, CCR3, SPDL1, SLC35B2, UNC13B, ADGRA3, GTPBP2, DPYSL4, TFEB, TESK2, GJC2, DYTN, GRIN3B, PFKL, RREB1, CALHM3, ATP10B, CCDC191, BTN1A1, SCG2, C19orf12, SYT8, RAB38, ZNF234, PPP2R5C, OVCA2, SUMO3, RAPGEFL1, HSF4, TJP3, NUP210, NAGLU, CRPPA, RNF139, TMEM54, MYO9A, KBTBD11, ADGRG1, OPTN, KCNG2, SMARCA4, OR4L1, ZMYM4, AKT1, DPP6, CBX7, ADAMTS18, DRC11, CBR3, WNT4, CLDN5, MIP, ABCA2, SPAM1, EHMT1, ZNF519, TTC38, AGTPBP1, OLFM4, TRAF5, WDR77, TSPAN5, INHA, NPHS1, SLC9A8, CNOT1, SLC35F3, SSTR1, MCM3, TMEM184C, ST6GALNAC5, ZMIZ2, C1QTNF5, MRPS16, TXLNA, CYBA, CCND2, SPHK1, KMT2A, ZNF711, PBRM1, ANKZF1, POU5F2, TCF15, RFX2, CHMP5, AOAH, OR10R2, VPS33A, XRCC2, KLF15, VRK3, NOC2L, KCNH3, STAG3, PTPRF, DLGAP1, SLC17A6, MYL1, RAD54L, MACF1, HMGB1, BICDL2, CHTF8, SLC22A13, ZNF106, ERC1, SPTBN2, ARHGAP40, SLC25A22, DNAH5, FAM43B, SACK1H, SF3B1, AP1S3, ZNF507, TMEM181, SMCR8, BAIAP2L2, VPS13A, NOL3, IFT122, RBM5, MAP4K1, LONP1, ALKBH8, ZNF704, EPS8L1, RBM6, RUFY4, CIITA, NNT, CCND3, LRRN2, PDXP, CAMK1D, TPR, ZBTB17, PDE1B, TRPM5, APC, ARMH3, DENND3, TACC2, ESF1, USF3, COPS7A, RPTN, ADPGK, PDCD11, PREX1, TWNK, AGPAT2, COL11A1, FREM3, CDH1, ANO8, CUL7, TENM4, DDX60, LYN, RASAL3, IFI16, USP34, MMP15, PIGT, GPR27, INSIG1, FREM2, TMC6, RAB11FIP1, OXCT1, SMARCB1, GATM, AARD, HTR7, SURF6, C16orf89, SHROOM3, EFHD1, ZNF804B, CCDC110, DNAH1, FGR, HRH4, MACC1, CRYZ, INTS5, PPP5C, ANKRD27, UBR4, TMEM209, E2F8, ZC3H10, EPHA6, H2BC3, DIP2C, WNT3A, PPIP5K1, PROM1, ALDH9A1, FBXO40, HADH, BRCA2, NOTCH2, TEFM, PLCG2, CASP6, CSTF1, MAST3, YTHDC2, L3MBTL2, REM1, NPAP1, SLC12A1, AMIGO2, FZD6, SCN3A, FOXK1, PTGFRN, TEP1, FGA, KLF2, ZBTB4, NECTIN2, BRIX1, RNF187, STAT6, TRRAP, PER3, SBF2, ATOH1, CCR4, CENPV, ENAM, OBSL1, MAP3K11, RANBP9, ELP1, LSR, CDK15, RAD51, TTN, E2F7, XIRP2, DST, ZNF791, IQGAP1, HECTD4, EMCN, VPS9D1, ITIH6, CUX1, BRWD1, ARHGEF3, EXOC4, TRAPPC9, BOD1L1, KDELR3, KCNJ1, COA8, PGC, SNX25, MID1, CHIT1, C3, FBXO11, BTC, AHNAK, RC3H1, PADI2, MROH9, SIPA1L3, HOXA10, UQCC1, NR2F2, UBE3B, CCDC30, SERINC1, NPC1L1, ATRNL1, PGGHG, EHBP1L1, FURIN, NOVA1, SDK1, LYAR, CCPG1, PIGW, SLC7A13, ATP11A, DKK2, ZNF821, FSCN2, KLHL29, PPP4R1, EPB41L4B, XRCC6, WDR72, ZNF71, GOT2, EML2, TMEM60, DES, LTK, CWC25, EIF3A, PHF6, PFKP, ADCY8, METTL6

Column: advancesADV2021006654-suppl4.xlsx-PL5_PON_in_red-Gene_refGene
Caption: Click here for additional data file
Genes (484): WDFY3, PANK2, CSRNP3, SLC36A3, TYMS, CD46, SETD3, ASB16, ZNF721, ANAPC10, AGBL3, GPR107, SET, DYNC2I1, AHI1, PYGL, GDF9, SEC61A2, HDAC8, CCNJ, E2F1, ADGRV1, PXDN, ADAR, ADGRF5, ANKRD27, PRIM2, TRAK1, ISY1, SLITRK6, FBXL20, ZNF556, SLC9B1, UNC79, CAPN7, FHDC1, EFR3B, CARD6, MINPP1, LACC1, CCDC8, USP11, PRX, LGR6, HPRT1, TRIM21, ALDH6A1, OR10H2, SPAG17, TIMD4, NCOR1, MYH1, ABI3BP, USP36, PLCG1, DMXL1, DNAJB6, ABLIM3, GPR25, ZYG11B, PDGFC, C2CD3, ELP4, DNAH10, LRRC2, CLCA4, SLC25A14, RP1L1, ZNF563, RPGR, SLC25A15, HSPBAP1, CCDC66, BRD7, ZNF638, PLCB2, BEST2, NAT1, MMP17, ASB13, FOXA2, S1PR3, KRT72, ARPC2, PEX5L, PLG, CASQ2, TMEM132A, CFAP46, TMEM245, MBTPS2, PHRF1, POF1B, COX6A2, HMG20A, KLHL34, ZCCHC8, ADAMTS18, TSPOAP1, MPHOSPH10, TPRX1, LRCH4, PLEKHO1, RLIG1, DSN1, ZNF780A, USP2, LRATD2, PLAGL2, POU2AF3, ACAP2, ENPP4, EPB41L4A, SERPINF1, ADAM22, ABCC9, IL17REL, C3orf52, RNF139, PKD2, DUXA, PCF11, FLG2, DOCK7, ABCA5, DNHD1, TXNDC16, FAM9A, ALDH1A1, ZNF766, PTPRB, PTTG1, MKNK1, MYT1L, NOP56, RAPGEF2, CHMP4A, CLCA2, KRTAP12-1, OOEP, RMDN2, ATG2B, TSHZ2, CARD19, RNF113B, OR4A5, AHSA1, THEMIS, BPTF, BICD2, NOP9, CGN, ZNF160, F5, KYAT1, TAF15, UPF2, SLC34A1, CCNB3, MAGEC1, ANKUB1, VNN2, FUT9, BICRA, RBFOX3, EFCAB5, ARMC1, SLC34A3, NUDT16L1, HEYL, ZNF3, SF3B2, PGAP1, AICDA, ATG10, ADAMTS13, FMN2, TCHH, DCAF8L2, FBN3, UBE2O, REXO1, KLHL5, CCDC157, PLP2, ELOA, BRWD1, PRDM12, MYBPC1, HOXC12, LRRC14B, CECR2, ZNF33A, ZNF606, PABPC4L, ZNF445, CCRL2, ANXA5, DYNC1I1, ROS1, MTUS2, PKNOX2, LONRF3, SSC5D, ATP13A2, NRXN1, NISCH, SHPRH, WSCD1, SLC12A1, USP26, IGFN1, TRPC4, KIF1C, ZC3H4, KCTD17, MTUS1, PPP1R3E, MKI67, SLC35B2, SYDE1, SLC25A33, PCDH15, ATP12A, KRT1, TIA1, HTR1F, TMEM67, NKRF, MGAM2, CCDC40, PABPC4, VPS13A, DNAH8, RIMS2, BORCS6, ADPRM, PRPSAP2, PSMA8, FDFT1, AGFG1, SUCLA2, ARHGAP8, FBRSL1, VCAN, GJD3, SBSPON, SYNE1, CCDC27, ST7, CABP5, ANKRD31, NPR2, KBTBD12, EXOC5, SPHKAP, LCE1E, DSEL, GMNN, TOM1, SUPT16H, TGM4, KIAA0753, TET2, DDX59, LRTM3, ERC2, WNT2, MAP3K9, DTX1, BTG3, RIPK4, PCDHA1, ZNF483, ZNF493, OLFML2A, RAD51B, CFTR, ATP8A2, MYRIP, PSPH, C6orf132, RRM2, WFS1, VPS13B, PGM3, CD79B, CIDEA, MATN2, CEP152, MANSC1, KIAA1210, DENND5B, KCNC4, KRT3, CCNI, RAVER1, POLD3, CDK12, PENK, SPDL1, KAT6B, C8B, B9D1, PTPRO, POLR2F, ZNF385D, IFI44, MORC3, SIRT6, OR9A2, AK9, NCCRP1, CHST5, MAGI1, RNF217, JPH3, RNASEL, PCYOX1, PSME4, BCL2L12, S100A11, TRHDE, FOXN2, SCN8A, VPS37D, BICRAL, RINT1, CBX1, DDX42, DNAH3, BCL11B, FIP1L1, HNRNPLL, ESX1, PLEC, PPP3CC, PTBP3, REXO5, WNT4, ZSCAN5A, CHD8, MAPK1, CCDC83, CDC16, ZRANB3, DNAAF1, ZC3H11D, MTHFD1L, GATA4, ADAM2, SLC12A6, SOX4, TAF5, OR4D6, TM7SF3, TTC7A, DMD, NXPE3, RPP40, ZNF347, C9orf57, ACE, CYP3A5, DCAF4, RIN3, PGD, LEMD3, OR6C65, TRIO, DMRTA2, ZNF594, C1orf141, EYS, DNAJC4, SUPT20HL1, ELMO3, KRTAP9-1, HSD11B1L, ARHGAP33, ZNF675, ADNP2, DDX51, PRRT2, IFI16, ZNF608, ACAD11, C16orf89, C20orf203, MYO15A, SP9, FBXO11, MYO10, TRIM56, AGA, FOCAD, DACH1, PHTF1, ALDH3A2, WDR97, DIAPH3, FOXO6, KRT74, TMEM102, KRT77, ITPR2, PDE1C, SLC26A4, DST, L3MBTL4, UNC13C, HS6ST2, CUL7, SEPTIN7, ZNF292, SLAIN1, ZNF326, AP3B1, CDC27, OAS3, PCNX4, ZNF737, NOTCH2, MUC3A, CUBN, INTS8, TP63, PPP2R3A, MUC17, PKHD1, ZSCAN31, KLHDC4, BOD1L1, ATXN3, HACL1, KIF7, TMC1, DOCK4, PCDHGB4, SLFN11, ZNF414, PLA2G2F, NEO1, FKRP, TRAPPC3L, DACT2, KIAA1755, LRRC71, RAX2, TTLL2, CHRNE, ATN1, IBA57, KRTAP1-1, GAL3ST2, KRTAP5-7, THAP7, ARID4A, CCDC80, ASPM, ACTR8, CCPG1, SLC6A5, ATR, TXNDC11, PSD3, KIF14, STXBP5L, CNTNAP4, ZNF837, PER1, NEIL3, SLC48A1, SPATA31C2, ANKRD1, ZFYVE26, THSD4, HTT, NMNAT3, BRCA2, ZNF853, TWNK, UBAP1L, TMEM82
